Paper: PMC10718319
Source: Rummagene, which extracts columns of genes from supplementary tables. Genes are given as human symbols even where the study used another organism, and not in the table's order.

Column: ms9-85-5941.nxml--Gene_name
Caption: fold change (upregulation or downregulation) of intent genes in ΝOA is summarized in Table **4**  Microarray validationGNASPRDM5MIR134VCANGNRHRGNA11GNRH1GNAQ
Genes (18): PMEPA1, PARP12, MBOAT2, USP45, VCAN, AKAP12, BACH1, RNF38, FNDC3B, SANBR, BNIP3L, PRDM5, PSD3, NR3C2, RFX3, POLE2, NFATC3, SPRR1B

Column: ms9-85-5941.nxml--Gene
Caption: fold change (upregulation or downregulation) of intent genes in ΝOA is summarized in Table **4**  Microarray validationGNASPRDM5MIR134VCANGNRHRGNA11GNRH1GNAQ
Genes (7): GNAQ, GNA11, GNAS, GNRHR, PRDM5, VCAN, GNRH1
